Paper: PMC10976907
Gene lists read by software from the paper's tables and supplementary files (Rummagene). Names were converted to human gene symbols, whatever the organism studied; row order is not kept.

Column: supplementarytables_bbae115.xlsx-Table_S6-EssentialGene
Genes (519): AAAS, AARS1, AASDHPPT, ABAT, ABCB6, ABCC1, ABCD1, ABHD12, ACAA1, ACAA2, ACACB, ACAD9, ACADM, ACADSB, ACAT1, ACAT2, ACLY, ACO1, ACO2, ACOT4, ACOT8, ACOX1, ACOX3, ACSL5, ACSS2, ADA, ADH5, ADSL, ADSS2, AFMID, AHCTF1, AKR1A1, ALAD, ALAS1, ALB, ALDH18A1, ALDH1L1, ALDH1L2, ALDH3A2, ALDH6A1, ALDH7A1, ALDH9A1, ALDOA, AMD1, AMT, AOC3, APIP, APRT, AQP3, ATIC, ATP5F1A, ATP5F1B, ATP5F1C, ATP5F1D, ATP5F1E, ATP5MC1, ATP5MC2, ATP5MC3, ATP5ME, ATP5MF, ATP5MG, ATP5MJ, ATP5MK, ATP5PB, ATP5PD, ATP5PF, ATP5PO, AUH, BBOX1, BCAT1, BCAT2, BCKDHA, BCKDHB, BHMT2, BPNT2, BST1, CAD, CARS1, CBS, CDIPT, CDS2, CEPT1, CERS2, CHDH, CHKA, CHKB, CHPT1, CMPK1, COASY, COQ2, COQ3, COQ6, COQ7, COX4I1, COX4I2, COX5A, COX5B, COX6A1, COX6A2, COX6B1, COX6B2, COX6C, COX7A1, COX7A2, COX7B, COX7B2, COX7C, COX8A, COX8C, COXFA4, CPNE7, CPOX, CPT1A, CPT1B, CPT1C, CPT2, CRAT, CRLS1, CROT, CS, CTH, CTPS1, CYC1, CYP1A2, CYP24A1, CYP26A1, CYP26B1, CYP27A1, CYP2E1, CYP2R1, CYP4F11, CYP4F3, CYP51A1, CYP7A1, DARS1, DBI, DBP, DDX19B, DERA, DGUOK, DHCR24, DHCR7, DHFR, DHFR2, DHODH, DHRS4, DHRS4L2, DLAT, DLD, DLST, DPYD, DTYMK, EBP, ECHS1, ECI1, ECI2, EHHADH, ELOVL1, ENTPD4, EPRS1, ETNK1, FABP5, FADS3, FARSA, FARSB, FASN, FDFT1, FDPS, FH, FLAD1, GAD1, GALT, GAPDH, GARS1, GART, GCAT, GCDH, GCH1, GCK, GCLC, GCLM, GCSH, GFPT1, GFPT2, GK5, GLB1, GLDC, GLE1, GLTP, GLUD1, GLUL, GMPS, GNPAT, GNPNAT1, GOT1, GOT2, GPAT3, GPAT4, GPI, GSS, GSTZ1, GUK1, GYS1, HADH, HADHA, HADHB, HARS1, HIBCH, HK1, HMBS, HMGCR, HMGCS1, HPRT1, HSD17B10, HSD17B12, HSD17B4, HSD17B6, HSD17B7, IARS1, IMPA1, IMPDH2, IREB2, ISYNA1, IVD, KARS1, KDSR, KHK, KMO, KYNU, LARS1, LBR, LCAT, LSS, MARS1, MAT2A, MCCC1, MCCC2, MCEE, MDH2, MGLL, MMAA, MMUT, MRI1, MSMO1, MTAP, MTHFD1, MTHFR, MTPAP, MTR, MVD, MVK, MYO5B, NADK, NADSYN1, NAE1, NAMPT, NARS1, NDC1, NDUFA1, NDUFA10, NDUFA11, NDUFA12, NDUFA13, NDUFA2, NDUFA3, NDUFA5, NDUFA6, NDUFA8, NDUFA9, NDUFAB1, NDUFB1, NDUFB10, NDUFB11, NDUFB2, NDUFB3, NDUFB4, NDUFB5, NDUFB6, NDUFB7, NDUFB8, NDUFB9, NDUFC1, NDUFC2, NDUFS1, NDUFS2, NDUFS3, NDUFS4, NDUFS5, NDUFS6, NDUFS7, NDUFS8, NDUFV1, NDUFV2, NDUFV3, NMNAT1, NMNAT2, NMNAT3, NMRK1, NPC1L1, NSDHL, NT5C, NUDT5, NUP107, NUP133, NUP153, NUP155, NUP160, NUP188, NUP205, NUP210, NUP214, NUP35, NUP37, NUP42, NUP43, NUP50, NUP54, NUP58, NUP62, NUP85, NUP88, NUP93, NUP98, OAT, ODC1, OGDH, OXCT1, PAICS, PANK3, PAPOLA, PAPSS1, PC, PCCA, PCCB, PCYT1A, PCYT2, PDHA1, PDHB, PDHX, PDPR, PDSS1, PDSS2, PDXK, PEMT, PFAS, PFKP, PGAM1, PGD, PGK1, PGLS, PGM1, PGM2, PGM3, PGS1, PHGDH, PHOSPHO1, PIPOX, PISD, PKM, PLPP2, PMVK, PNP, PNPLA2, PNPO, POLR1A, POLR1B, POLR1C, POLR1D, POLR1E, POLR1H, POLR2A, POLR2B, POLR2C, POLR2D, POLR2E, POLR2F, POLR2G, POLR2H, POLR2I, POLR2J, POLR2K, POLR2L, POLR3A, POLR3B, POLR3C, POLR3D, POLR3E, POLR3F, POLR3G, POLR3GL, POLR3H, POLR3K, POLRMT, POM121, PPAT, PPCS, PPP1R3B, PPP1R3C, PSAT1, PTDSS1, PTDSS2, PTS, QARS1, RAE1, RANBP2, RARS1, RBP1, RDH5, RFK, RPIA, RRM1, RRM2, RRM2B, SARDH, SARS1, SCARB1, SCD, SCD5, SDHA, SDHB, SDHC, SDHD, SDSL, SEC11A, SEC11C, SEC13, SEH1L, SELENOI, SFXN1, SFXN3, SGMS1, SGPL1, SHMT1, SHMT2, SLC11A2, SLC19A1, SLC1A3, SLC22A4, SLC22A5, SLC25A1, SLC25A10, SLC25A13, SLC25A15, SLC25A19, SLC25A20, SLC25A21, SLC25A26, SLC25A29, SLC25A38, SLC26A6, SLC27A2, SLC27A5, SLC29A1, SLC29A2, SLC2A13, SLC40A1, SLC5A3, SLC5A6, SLC7A5, SMOX, SOAT1, SPCS1, SPCS2, SPCS3, SPHK1, SPR, SPTLC1, SPTLC2, SPTLC3, SQLE, SRM, SUCLA2, SUCLG1, SUCLG2, SUOX, TALDO1, TARS1, TDO2, TECR, TK1, TK2, TKT, TM7SF2, TMEM91, TMLHE, TMPPE, TPI1, TPK1, TPR, TUT4, TXN, TXNRD1, TYMS, UAP1, UAP1L1, UCK1, UCKL1, UGDH, UGP2, UGT2B4, UGT2B7, UMPS, UPP1, UPRT, UQCR10, UQCR11, UQCRB, UQCRC1, UQCRC2, UQCRFS1, UQCRH, UQCRQ, UROD, UROS, VARS1, VPS29, WARS1, XYLB, YARS1

Column: supplementarytables_bbae115.xlsx-Table_S6-SYMBOL
Genes (525): AAAS, AARS1, AASDHPPT, ABAT, ABCB6, ABCC1, ABCD1, ABHD12, ACAA1, ACAA2, ACACB, ACAD9, ACADM, ACADSB, ACAT1, ACAT2, ACLY, ACO1, ACO2, ACOT4, ACOT8, ACOX1, ACOX3, ACSL5, ACSS2, ADA, ADH5, ADSL, ADSS2, AFMID, AHCTF1, AKR1A1, ALAD, ALAS1, ALB, ALDH18A1, ALDH1L1, ALDH1L2, ALDH3A2, ALDH6A1, ALDH7A1, ALDH9A1, ALDOA, AMD1, AMT, AOC3, APIP, APRT, AQP3, ATIC, ATP5F1A, ATP5F1B, ATP5F1C, ATP5F1D, ATP5F1E, ATP5MC1, ATP5MC2, ATP5MC3, ATP5ME, ATP5MF, ATP5MG, ATP5MJ, ATP5MK, ATP5PB, ATP5PD, ATP5PF, ATP5PO, AUH, BBOX1, BCAT1, BCAT2, BCKDHA, BCKDHB, BHMT2, BPNT2, BST1, CAD, CARS1, CBS, CDIPT, CDS2, CEPT1, CERS2, CHDH, CHKA, CHKB, CHPT1, CMPK1, COASY, COQ2, COQ3, COQ6, COQ7, COX4I1, COX4I2, COX5A, COX5B, COX6A1, COX6A2, COX6B1, COX6B2, COX6C, COX7A1, COX7A2, COX7B, COX7B2, COX7C, COX8A, COX8C, COXFA4, CPNE7, CPOX, CPT1A, CPT1B, CPT1C, CPT2, CRAT, CRLS1, CROT, CS, CTH, CTPS1, CYC1, CYP1A2, CYP24A1, CYP26A1, CYP26B1, CYP27A1, CYP2E1, CYP2R1, CYP4F11, CYP4F3, CYP51A1, CYP7A1, DARS1, DBI, DBP, DDX19B, DERA, DGUOK, DHCR24, DHCR7, DHFR, DHFR2, DHODH, DHRS4, DHRS4L2, DLAT, DLD, DLST, DPYD, DTYMK, EBP, ECHS1, ECI1, ECI2, EHHADH, ELOVL1, ENTPD4, EPRS1, ETNK1, FABP5, FADS3, FARSA, FARSB, FASN, FDFT1, FDPS, FH, FLAD1, GAD1, GALT, GAPDH, GARS1, GART, GCAT, GCDH, GCH1, GCK, GCLC, GCLM, GCSH, GFPT1, GFPT2, GK5, GLB1, GLDC, GLE1, GLTP, GLUD1, GLUL, GMPS, GNPAT, GNPNAT1, GOT1, GOT2, GPAT3, GPAT4, GPI, GSS, GSTZ1, GUK1, GYS1, HADH, HADHA, HADHB, HARS1, HIBCH, HK1, HMBS, HMGCR, HMGCS1, HPRT1, HSD17B10, HSD17B12, HSD17B4, HSD17B6, HSD17B7, IARS1, IMPA1, IMPDH2, IREB2, ISYNA1, IVD, KARS1, KDSR, KHK, KMO, KYNU, LARS1, LBR, LCAT, LSS, MARS1, MAT2A, MCCC1, MCCC2, MCEE, MDH2, MGLL, MMAA, MMUT, MRI1, MSMO1, MT-ATP6, MT-ATP8, MT-CO1, MT-CO2, MT-CO3, MT-CYB, MTAP, MTHFD1, MTHFR, MTPAP, MTR, MVD, MVK, MYO5B, NADK, NADSYN1, NAE1, NAMPT, NARS1, NDC1, NDUFA1, NDUFA10, NDUFA11, NDUFA12, NDUFA13, NDUFA2, NDUFA3, NDUFA5, NDUFA6, NDUFA8, NDUFA9, NDUFAB1, NDUFB1, NDUFB10, NDUFB11, NDUFB2, NDUFB3, NDUFB4, NDUFB5, NDUFB6, NDUFB7, NDUFB8, NDUFB9, NDUFC1, NDUFC2, NDUFS1, NDUFS2, NDUFS3, NDUFS4, NDUFS5, NDUFS6, NDUFS7, NDUFS8, NDUFV1, NDUFV2, NDUFV3, NMNAT1, NMNAT2, NMNAT3, NMRK1, NPC1L1, NSDHL, NT5C, NUDT5, NUP107, NUP133, NUP153, NUP155, NUP160, NUP188, NUP205, NUP210, NUP214, NUP35, NUP37, NUP42, NUP43, NUP50, NUP54, NUP58, NUP62, NUP85, NUP88, NUP93, NUP98, OAT, ODC1, OGDH, OXCT1, PAICS, PANK3, PAPOLA, PAPSS1, PC, PCCA, PCCB, PCYT1A, PCYT2, PDHA1, PDHB, PDHX, PDPR, PDSS1, PDSS2, PDXK, PEMT, PFAS, PFKP, PGAM1, PGD, PGK1, PGLS, PGM1, PGM2, PGM3, PGS1, PHGDH, PHOSPHO1, PIPOX, PISD, PKM, PLPP2, PMVK, PNP, PNPLA2, PNPO, POLR1A, POLR1B, POLR1C, POLR1D, POLR1E, POLR1H, POLR2A, POLR2B, POLR2C, POLR2D, POLR2E, POLR2F, POLR2G, POLR2H, POLR2I, POLR2J, POLR2K, POLR2L, POLR3A, POLR3B, POLR3C, POLR3D, POLR3E, POLR3F, POLR3G, POLR3GL, POLR3H, POLR3K, POLRMT, POM121, PPAT, PPCS, PPP1R3B, PPP1R3C, PSAT1, PTDSS1, PTDSS2, PTS, QARS1, RAE1, RANBP2, RARS1, RBP1, RDH5, RFK, RPIA, RRM1, RRM2, RRM2B, SARDH, SARS1, SCARB1, SCD, SCD5, SDHA, SDHB, SDHC, SDHD, SDSL, SEC11A, SEC11C, SEC13, SEH1L, SELENOI, SFXN1, SFXN3, SGMS1, SGPL1, SHMT1, SHMT2, SLC11A2, SLC19A1, SLC1A3, SLC22A4, SLC22A5, SLC25A1, SLC25A10, SLC25A13, SLC25A15, SLC25A19, SLC25A20, SLC25A21, SLC25A26, SLC25A29, SLC25A38, SLC26A6, SLC27A2, SLC27A5, SLC29A1, SLC29A2, SLC2A13, SLC40A1, SLC5A3, SLC5A6, SLC7A5, SMOX, SOAT1, SPCS1, SPCS2, SPCS3, SPHK1, SPR, SPTLC1, SPTLC2, SPTLC3, SQLE, SRM, SUCLA2, SUCLG1, SUCLG2, SUOX, TALDO1, TARS1, TDO2, TECR, TK1, TK2, TKT, TM7SF2, TMEM91, TMLHE, TMPPE, TPI1, TPK1, TPR, TUT4, TXN, TXNRD1, TYMS, UAP1, UAP1L1, UCK1, UCKL1, UGDH, UGP2, UGT2B4, UGT2B7, UMPS, UPP1, UPRT, UQCR10, UQCR11, UQCRB, UQCRC1, UQCRC2, UQCRFS1, UQCRH, UQCRQ, UROD, UROS, VARS1, VPS29, WARS1, XYLB, YARS1

Column: supplementarytables_bbae115.xlsx-Table_S7-EssentialGene
Genes (929): AAAS, AACS, AADAC, AADAT, AARS1, AASDHPPT, AASS, ABAT, ABCA1, ABCB6, ABCC1, ABCC11, ABCD1, ABHD12, ABHD5, ABHD6, ACAA1, ACAA2, ACACA, ACACB, ACAD9, ACADM, ACADS, ACADSB, ACAT1, ACAT2, ACER2, ACLY, ACMSD, ACO1, ACO2, ACOT2, ACOT4, ACOT7, ACOT8, ACOX1, ACOX2, ACOX3, ACP3, ACSF2, ACSL1, ACSL3, ACSL4, ACSL5, ACSL6, ACSS1, ACSS2, ACSS3, ACY3, ADA, ADH5, ADPGK, ADPRH, ADPRM, ADSL, ADSS1, ADSS2, AFMID, AGK, AGPAT1, AGPAT2, AGPAT3, AGPAT4, AGPAT5, AGXT, AGXT2, AHCTF1, AHCY, AHCYL1, AICDA, AK2, AK8, AKR1A1, AKR1B1, AKR1B10, AKR1C2, AKR1C3, AKR1C4, ALAD, ALAS1, ALAS2, ALB, ALDH18A1, ALDH1L1, ALDH1L2, ALDH3A2, ALDH3B1, ALDH4A1, ALDH6A1, ALDH7A1, ALDH9A1, ALDOA, AMD1, AMT, AOC1, AOC2, AOC3, APIP, APRT, AQP1, AQP10, AQP3, AQP4, AQP5, ART3, ART4, ART5, ASAH1, ASAH2, ASH1L, ASPA, ASPG, ASPNAT, ASRGL1, ATIC, ATP5F1A, ATP5F1B, ATP5F1C, ATP5F1D, ATP5F1E, ATP5MC1, ATP5MC2, ATP5MC3, ATP5ME, ATP5MF, ATP5MG, ATP5MJ, ATP5MK, ATP5PB, ATP5PD, ATP5PF, ATP5PO, AUH, B3GAT1, BAAT, BBOX1, BCAT1, BCAT2, BCKDHA, BCKDHB, BHMT, BHMT2, BPGM, BPNT1, BPNT2, BST1, CA12, CA13, CA14, CA2, CA3, CA4, CA5B, CA7, CA8, CA9, CAD, CANT1, CARS1, CBS, CD36, CD38, CDA, CDIPT, CDO1, CDS1, CDS2, CEL, CEPT1, CERS2, CERS4, CERT1, CFAP410, CH25H, CHDH, CHKA, CHKB, CHPT1, CHST15, CHSY1, CLCF1, CLTRN, CLYBL, CMPK1, CMPK2, COASY, COQ2, COQ3, COQ6, COQ7, COX4I1, COX4I2, COX5A, COX5B, COX6A1, COX6A2, COX6B1, COX6B2, COX6C, COX7A1, COX7A2, COX7B, COX7B2, COX7C, COX8A, COX8C, COXFA4, CPNE7, CPOX, CPT1A, CPT1B, CPT1C, CPT2, CRAT, CRLS1, CROT, CRYL1, CS, CTH, CTPS1, CTPS2, CYB5D1, CYC1, CYP1A2, CYP24A1, CYP26A1, CYP26B1, CYP27A1, CYP2E1, CYP2R1, CYP4A22, CYP4F11, CYP4F2, CYP4F22, CYP4F3, CYP4F8, CYP51A1, CYP7B1, DAGLA, DAGLB, DARS1, DBI, DBP, DCK, DCXR, DDX19B, DERA, DGUOK, DHCR24, DHCR7, DHFR, DHFR2, DHODH, DHRS3, DHRS4, DHRS4L2, DHTKD1, DLAT, DLD, DLST, DMGDH, DPYD, DPYS, DTYMK, DUT, EBP, ECHS1, ECI1, ECI2, EHHADH, ELOVL1, ELOVL2, ELOVL3, ELOVL4, ELOVL5, ELOVL6, ELOVL7, ENO1, ENPP6, ENTPD1, ENTPD2, ENTPD3, ENTPD4, ENTPD5, ENTPD6, ENTPD8, EPRS1, ETFB, ETNK1, ETNK2, ETNPPL, EZH1, FABP3, FABP4, FABP5, FABP6, FABP7, FADS1, FADS2, FADS3, FAH, FARSA, FARSB, FASN, FAXDC2, FBP1, FBP2, FDFT1, FDPS, FH, FLAD1, G6PD, GAD1, GAD2, GALC, GALT, GAPDH, GARS1, GART, GCAT, GCDH, GCH1, GCK, GCLC, GCLM, GCSH, GFPT1, GFPT2, GK, GK5, GLB1, GLB1L, GLDC, GLE1, GLTP, GLUD1, GLUD2, GLUL, GMPS, GNMT, GNPAT, GNPNAT1, GOT1, GOT1L1, GOT2, GPAM, GPAT2, GPAT3, GPAT4, GPCPD1, GPD1, GPD1L, GPI, GPT, GPT2, GRHPR, GSS, GSTZ1, GUK1, GYS1, H6PD, HAAO, HACD1, HACD3, HACD4, HADH, HADHA, HADHB, HAO1, HARS1, HEXB, HGD, HIBCH, HIGD2A, HK1, HK2, HKDC1, HMBS, HMGCL, HMGCLL1, HMGCR, HMGCS1, HMGCS2, HOGA1, HPD, HPRT1, HS2ST1, HS6ST2, HSD11B1, HSD11B2, HSD17B10, HSD17B12, HSD17B4, HSD17B6, HSD17B7, HSD3B1, HSD3B2, HSD3B7, IARS1, IDH1, IDH2, IDH3A, IDH3B, IDH3G, IDO1, IL4I1, IMPA1, IMPA2, IMPDH1, IMPDH2, IREB2, ISYNA1, IVD, KARS1, KDSR, KHK, KMO, KMT2B, KMT2E, KMT5A, KMT5B, KMT5C, KYAT1, KYNU, LARS1, LBR, LCAT, LCT, LDHA, LDHD, LENEP, LGSN, LIPC, LIPE, LIPF, LIPG, LPIN1, LPIN2, LPIN3, LSS, LYPLA1, LYPLA2, MARS1, MAT1A, MAT2A, MAT2B, MBOAT1, MBOAT2, MCCC1, MCCC2, MCEE, MDH1, MDH2, MGLL, MIA3, MIOX, MLYCD, MMAA, MMUT, MPST, MRI1, MSMO1, MTAP, MTHFD1, MTHFD1L, MTHFD2, MTHFD2L, MTHFR, MTPAP, MTR, MVD, MVK, MYBBP1A, MYO5B, NADK, NADK2, NADSYN1, NAE1, NAGLU, NAGS, NAMPT, NAPRT, NARS1, NDC1, NDUFA1, NDUFA10, NDUFA11, NDUFA12, NDUFA13, NDUFA2, NDUFA3, NDUFA5, NDUFA6, NDUFA8, NDUFA9, NDUFAB1, NDUFB1, NDUFB10, NDUFB11, NDUFB2, NDUFB3, NDUFB4, NDUFB5, NDUFB6, NDUFB7, NDUFB8, NDUFB9, NDUFC1, NDUFC2, NDUFS1, NDUFS2, NDUFS3, NDUFS4, NDUFS5, NDUFS6, NDUFS7, NDUFS8, NDUFV1, NDUFV2, NDUFV3, NIT2, NME2, NMNAT1, NMNAT2, NMNAT3, NMRK1, NMRK2, NPC1L1, NSD2, NSD3, NSDHL, NT5C, NT5C1A, NT5C2, NT5C3A, NT5C3B, NT5E, NT5M, NUDT12, NUDT5, NUDT9, NUP107, NUP133, NUP153, NUP155, NUP160, NUP188, NUP205, NUP210, NUP214, NUP35, NUP37, NUP42, NUP43, NUP50, NUP54, NUP58, NUP62, NUP85, NUP88, NUP93, NUP98, OAT, ODC1, OGDH, OGDHL, OXCT1, OXCT2, P4HA1, P4HA2, P4HA3, PAICS, PANK1, PANK2, PANK3, PANK4, PAPOLA, PAPOLG, PAPSS1, PAPSS2, PC, PCCA, PCCB, PCYT1A, PCYT1B, PCYT2, PDHA1, PDHA2, PDHB, PDHX, PDPR, PDSS1, PDSS2, PDXK, PEMT, PFAS, PFKL, PFKM, PFKP, PGAM1, PGD, PGK1, PGLS, PGM1, PGM2, PGM3, PGM5, PGS1, PHGDH, PHOSPHO1, PIPOX, PISD, PKM, PLA2G4A, PLB1, PLCB4, PLCD1, PLCG1, PLCH2, PLPP1, PLPP2, PLPP3, PLPP4, PLPP5, PLPPR2, PLPPR3, PLPPR4, PMVK, PNLIPRP3, PNP, PNPLA2, PNPLA3, PNPLA4, PNPLA6, PNPLA7, PNPO, POLA2, POLB, POLD1, POLD2, POLD3, POLD4, POLE3, POLE4, POLG, POLI, POLK, POLL, POLM, POLN, POLQ, POLR1A, POLR1B, POLR1C, POLR1D, POLR1E, POLR1H, POLR2A, POLR2B, POLR2C, POLR2D, POLR2E, POLR2F, POLR2G, POLR2H, POLR2I, POLR2J, POLR2K, POLR2L, POLR3A, POLR3B, POLR3C, POLR3D, POLR3E, POLR3F, POLR3G, POLR3GL, POLR3H, POLR3K, POLRMT, POM121, PPA1, PPA2, PPAT, PPCDC, PPCS, PPP1R3B, PPP1R3C, PRKD1, PRODH, PRPS1, PRPS2, PRUNE1, PSAT1, PSPH, PTDSS1, PTDSS2, PTS, PYCR1, PYCR2, PYCR3, QARS1, QPRT, RAE1, RANBP2, RARS1, RBAK, RBP1, RBP2, RBP3, RDH11, RDH16, RDH5, REV3L, RFC5, RFK, RGN, RLBP1, RPE, RPEL1, RPIA, RRM1, RRM2, RRM2B, SARDH, SARS1, SC5D, SCARB1, SCD, SCD5, SDHA, SDHB, SDHC, SDHD, SDR16C5, SDS, SDSL, SEC11A, SEC11C, SEC13, SEH1L, SELENOI, SETD2, SETD7, SETDB2, SETMAR, SFXN1, SFXN3, SGMS1, SGMS2, SGPL1, SHMT1, SHMT2, SIRT6, SLC11A1, SLC11A2, SLC14A1, SLC14A2, SLC16A1, SLC16A12, SLC16A9, SLC19A1, SLC1A1, SLC1A2, SLC1A3, SLC1A4, SLC22A1, SLC22A4, SLC22A5, SLC22A9, SLC25A1, SLC25A10, SLC25A11, SLC25A12, SLC25A13, SLC25A15, SLC25A18, SLC25A19, SLC25A20, SLC25A21, SLC25A22, SLC25A26, SLC25A29, SLC25A3, SLC25A38, SLC26A6, SLC27A1, SLC27A2, SLC27A3, SLC27A4, SLC27A5, SLC27A6, SLC28A1, SLC28A3, SLC29A1, SLC29A2, SLC2A1, SLC2A10, SLC2A12, SLC2A13, SLC2A3, SLC2A5, SLC2A8, SLC35D2, SLC36A1, SLC37A1, SLC37A4, SLC38A2, SLC38A4, SLC38A5, SLC3A2, SLC40A1, SLC43A1, SLC43A2, SLC5A1, SLC5A11, SLC5A3, SLC5A6, SLC6A14, SLC6A15, SLC6A19, SLC6A9, SLC7A1, SLC7A2, SLC7A3, SLC7A5, SLC7A6, SLC7A7, SLC7A8, SMOX, SMPD3, SMS, SMYD3, SOAT1, SOAT2, SORD, SPCS1, SPCS2, SPCS3, SPHK1, SPHK2, SPR, SPTLC1, SPTLC2, SPTLC3, SQLE, SRM, SUCLA2, SUCLG1, SUCLG2, SULT1A3, SUOX, SUV39H2, SYCE2, TALDO1, TARS1, TDO2, TECR, TENT2, TENT4A, TK1, TK2, TKT, TKTL1, TM7SF2, TMEM91, TMLHE, TMPPE, TNRC6B, TPI1, TPK1, TPR, TRPM2, TST, TUT1, TUT4, TUT7, TXN, TXNRD1, TXNRD2, TXNRD3, TYMP, TYMS, UAP1, UAP1L1, UBAC2, UCK1, UCK2, UCKL1, UGDH, UGP2, UGT1A1, UGT1A10, UGT1A6, UGT1A7, UGT1A8, UGT1A9, UGT2A1, UGT2A3, UGT2B11, UGT2B15, UGT2B17, UGT2B28, UGT2B4, UGT2B7, UGT3A1, UGT3A2, UMPS, UPB1, UPP1, UPRT, UQCR10, UQCR11, UQCRB, UQCRC1, UQCRC2, UQCRFS1, UQCRH, UQCRQ, UROD, UROS, VAPA, VARS1, VPS29, WARS1, XDH, XYLB, XYLT2, YARS1

Column: supplementarytables_bbae115.xlsx-Table_S7-SYMBOL
Genes (942): AAAS, AACS, AADAC, AADAT, AARS1, AASDHPPT, AASS, ABAT, ABCA1, ABCB6, ABCC1, ABCC11, ABCD1, ABHD12, ABHD5, ABHD6, ACAA1, ACAA2, ACACA, ACACB, ACAD9, ACADM, ACADS, ACADSB, ACAT1, ACAT2, ACER2, ACLY, ACMSD, ACO1, ACO2, ACOT2, ACOT4, ACOT7, ACOT8, ACOX1, ACOX2, ACOX3, ACP3, ACSF2, ACSL1, ACSL3, ACSL4, ACSL5, ACSL6, ACSS1, ACSS2, ACSS3, ACY3, ADA, ADH5, ADPGK, ADPRH, ADPRM, ADSL, ADSS1, ADSS2, AFMID, AGK, AGPAT1, AGPAT2, AGPAT3, AGPAT4, AGPAT5, AGXT, AGXT2, AHCTF1, AHCY, AHCYL1, AICDA, AK2, AK8, AKR1A1, AKR1B1, AKR1B10, AKR1C2, AKR1C3, AKR1C4, ALAD, ALAS1, ALAS2, ALB, ALDH18A1, ALDH1L1, ALDH1L2, ALDH3A2, ALDH3B1, ALDH4A1, ALDH6A1, ALDH7A1, ALDH9A1, ALDOA, AMD1, AMT, AOC1, AOC2, AOC3, APIP, APRT, AQP1, AQP10, AQP3, AQP4, AQP5, ART3, ART4, ART5, ASAH1, ASAH2, ASH1L, ASPA, ASPG, ASPNAT, ASRGL1, ATIC, ATP5F1A, ATP5F1B, ATP5F1C, ATP5F1D, ATP5F1E, ATP5MC1, ATP5MC2, ATP5MC3, ATP5ME, ATP5MF, ATP5MG, ATP5MJ, ATP5MK, ATP5PB, ATP5PD, ATP5PF, ATP5PO, AUH, B3GAT1, BAAT, BBOX1, BCAT1, BCAT2, BCKDHA, BCKDHB, BHMT, BHMT2, BPGM, BPNT1, BPNT2, BST1, CA12, CA13, CA14, CA2, CA3, CA4, CA5B, CA7, CA8, CA9, CAD, CANT1, CARS1, CBS, CD36, CD38, CDA, CDIPT, CDO1, CDS1, CDS2, CEL, CEPT1, CERS2, CERS4, CERT1, CFAP410, CH25H, CHDH, CHKA, CHKB, CHPT1, CHST15, CHSY1, CLCF1, CLTRN, CLYBL, CMPK1, CMPK2, COASY, COQ2, COQ3, COQ6, COQ7, COX4I1, COX4I2, COX5A, COX5B, COX6A1, COX6A2, COX6B1, COX6B2, COX6C, COX7A1, COX7A2, COX7B, COX7B2, COX7C, COX8A, COX8C, COXFA4, CPNE7, CPOX, CPT1A, CPT1B, CPT1C, CPT2, CRAT, CRLS1, CROT, CRYL1, CS, CTH, CTPS1, CTPS2, CYB5D1, CYC1, CYP1A2, CYP24A1, CYP26A1, CYP26B1, CYP27A1, CYP2E1, CYP2R1, CYP4A22, CYP4F11, CYP4F2, CYP4F22, CYP4F3, CYP4F8, CYP51A1, CYP7B1, DAGLA, DAGLB, DARS1, DBI, DBP, DCK, DCXR, DDX19B, DERA, DGUOK, DHCR24, DHCR7, DHFR, DHFR2, DHODH, DHRS3, DHRS4, DHRS4L2, DHTKD1, DLAT, DLD, DLST, DMGDH, DPYD, DPYS, DTYMK, DUT, EBP, ECHS1, ECI1, ECI2, EHHADH, ELOVL1, ELOVL2, ELOVL3, ELOVL4, ELOVL5, ELOVL6, ELOVL7, ENO1, ENPP6, ENTPD1, ENTPD2, ENTPD3, ENTPD4, ENTPD5, ENTPD6, ENTPD8, EPRS1, ETFB, ETNK1, ETNK2, ETNPPL, EZH1, FABP3, FABP4, FABP5, FABP6, FABP7, FADS1, FADS2, FADS3, FAH, FARSA, FARSB, FASN, FAXDC2, FBP1, FBP2, FDFT1, FDPS, FH, FLAD1, G6PD, GAD1, GAD2, GALC, GALT, GAPDH, GARS1, GART, GCAT, GCDH, GCH1, GCK, GCLC, GCLM, GCSH, GFPT1, GFPT2, GK, GK5, GLB1, GLB1L, GLDC, GLE1, GLTP, GLUD1, GLUD2, GLUL, GMPS, GNMT, GNPAT, GNPNAT1, GOT1, GOT1L1, GOT2, GPAM, GPAT2, GPAT3, GPAT4, GPCPD1, GPD1, GPD1L, GPI, GPT, GPT2, GRHPR, GSS, GSTZ1, GUK1, GYS1, H6PD, HAAO, HACD1, HACD3, HACD4, HADH, HADHA, HADHB, HAO1, HARS1, HEXB, HGD, HIBCH, HIGD2A, HK1, HK2, HKDC1, HMBS, HMGCL, HMGCLL1, HMGCR, HMGCS1, HMGCS2, HOGA1, HPD, HPRT1, HS2ST1, HS6ST2, HSD11B1, HSD11B2, HSD17B10, HSD17B12, HSD17B4, HSD17B6, HSD17B7, HSD3B1, HSD3B2, HSD3B7, IARS1, IDH1, IDH2, IDH3A, IDH3B, IDH3G, IDO1, IL4I1, IMPA1, IMPA2, IMPDH1, IMPDH2, IREB2, ISYNA1, IVD, KARS1, KDSR, KHK, KMO, KMT2B, KMT2E, KMT5A, KMT5B, KMT5C, KYAT1, KYNU, LARS1, LBR, LCAT, LCT, LDHA, LDHD, LENEP, LGSN, LIPC, LIPE, LIPF, LIPG, LPIN1, LPIN2, LPIN3, LSS, LYPLA1, LYPLA2, MARS1, MAT1A, MAT2A, MAT2B, MBOAT1, MBOAT2, MCCC1, MCCC2, MCEE, MDH1, MDH2, MGLL, MIA3, MIOX, MLYCD, MMAA, MMUT, MPST, MRI1, MSMO1, MT-ATP6, MT-ATP8, MT-CO1, MT-CO2, MT-CO3, MT-CYB, MT-ND1, MT-ND2, MT-ND3, MT-ND4, MT-ND4L, MT-ND5, MT-ND6, MTAP, MTHFD1, MTHFD1L, MTHFD2, MTHFD2L, MTHFR, MTPAP, MTR, MVD, MVK, MYBBP1A, MYO5B, NADK, NADK2, NADSYN1, NAE1, NAGLU, NAGS, NAMPT, NAPRT, NARS1, NDC1, NDUFA1, NDUFA10, NDUFA11, NDUFA12, NDUFA13, NDUFA2, NDUFA3, NDUFA5, NDUFA6, NDUFA8, NDUFA9, NDUFAB1, NDUFB1, NDUFB10, NDUFB11, NDUFB2, NDUFB3, NDUFB4, NDUFB5, NDUFB6, NDUFB7, NDUFB8, NDUFB9, NDUFC1, NDUFC2, NDUFS1, NDUFS2, NDUFS3, NDUFS4, NDUFS5, NDUFS6, NDUFS7, NDUFS8, NDUFV1, NDUFV2, NDUFV3, NIT2, NME2, NMNAT1, NMNAT2, NMNAT3, NMRK1, NMRK2, NPC1L1, NSD2, NSD3, NSDHL, NT5C, NT5C1A, NT5C2, NT5C3A, NT5C3B, NT5E, NT5M, NUDT12, NUDT5, NUDT9, NUP107, NUP133, NUP153, NUP155, NUP160, NUP188, NUP205, NUP210, NUP214, NUP35, NUP37, NUP42, NUP43, NUP50, NUP54, NUP58, NUP62, NUP85, NUP88, NUP93, NUP98, OAT, ODC1, OGDH, OGDHL, OXCT1, OXCT2, P4HA1, P4HA2, P4HA3, PAICS, PANK1, PANK2, PANK3, PANK4, PAPOLA, PAPOLG, PAPSS1, PAPSS2, PC, PCCA, PCCB, PCYT1A, PCYT1B, PCYT2, PDHA1, PDHA2, PDHB, PDHX, PDPR, PDSS1, PDSS2, PDXK, PEMT, PFAS, PFKL, PFKM, PFKP, PGAM1, PGD, PGK1, PGLS, PGM1, PGM2, PGM3, PGM5, PGS1, PHGDH, PHOSPHO1, PIPOX, PISD, PKM, PLA2G4A, PLB1, PLCB4, PLCD1, PLCG1, PLCH2, PLPP1, PLPP2, PLPP3, PLPP4, PLPP5, PLPPR2, PLPPR3, PLPPR4, PMVK, PNLIPRP3, PNP, PNPLA2, PNPLA3, PNPLA4, PNPLA6, PNPLA7, PNPO, POLA2, POLB, POLD1, POLD2, POLD3, POLD4, POLE3, POLE4, POLG, POLI, POLK, POLL, POLM, POLN, POLQ, POLR1A, POLR1B, POLR1C, POLR1D, POLR1E, POLR1H, POLR2A, POLR2B, POLR2C, POLR2D, POLR2E, POLR2F, POLR2G, POLR2H, POLR2I, POLR2J, POLR2K, POLR2L, POLR3A, POLR3B, POLR3C, POLR3D, POLR3E, POLR3F, POLR3G, POLR3GL, POLR3H, POLR3K, POLRMT, POM121, PPA1, PPA2, PPAT, PPCDC, PPCS, PPP1R3B, PPP1R3C, PRKD1, PRODH, PRPS1, PRPS2, PRUNE1, PSAT1, PSPH, PTDSS1, PTDSS2, PTS, PYCR1, PYCR2, PYCR3, QARS1, QPRT, RAE1, RANBP2, RARS1, RBAK, RBP1, RBP2, RBP3, RDH11, RDH16, RDH5, REV3L, RFC5, RFK, RGN, RLBP1, RPE, RPEL1, RPIA, RRM1, RRM2, RRM2B, SARDH, SARS1, SC5D, SCARB1, SCD, SCD5, SDHA, SDHB, SDHC, SDHD, SDR16C5, SDS, SDSL, SEC11A, SEC11C, SEC13, SEH1L, SELENOI, SETD2, SETD7, SETDB2, SETMAR, SFXN1, SFXN3, SGMS1, SGMS2, SGPL1, SHMT1, SHMT2, SIRT6, SLC11A1, SLC11A2, SLC14A1, SLC14A2, SLC16A1, SLC16A12, SLC16A9, SLC19A1, SLC1A1, SLC1A2, SLC1A3, SLC1A4, SLC22A1, SLC22A4, SLC22A5, SLC22A9, SLC25A1, SLC25A10, SLC25A11, SLC25A12, SLC25A13, SLC25A15, SLC25A18, SLC25A19, SLC25A20, SLC25A21, SLC25A22, SLC25A26, SLC25A29, SLC25A3, SLC25A38, SLC26A6, SLC27A1, SLC27A2, SLC27A3, SLC27A4, SLC27A5, SLC27A6, SLC28A1, SLC28A3, SLC29A1, SLC29A2, SLC2A1, SLC2A10, SLC2A12, SLC2A13, SLC2A3, SLC2A5, SLC2A8, SLC35D2, SLC36A1, SLC37A1, SLC37A4, SLC38A2, SLC38A4, SLC38A5, SLC3A2, SLC40A1, SLC43A1, SLC43A2, SLC5A1, SLC5A11, SLC5A3, SLC5A6, SLC6A14, SLC6A15, SLC6A19, SLC6A9, SLC7A1, SLC7A2, SLC7A3, SLC7A5, SLC7A6, SLC7A7, SLC7A8, SMOX, SMPD3, SMS, SMYD3, SOAT1, SOAT2, SORD, SPCS1, SPCS2, SPCS3, SPHK1, SPHK2, SPR, SPTLC1, SPTLC2, SPTLC3, SQLE, SRM, SUCLA2, SUCLG1, SUCLG2, SULT1A3, SUOX, SUV39H2, SYCE2, TALDO1, TARS1, TDO2, TECR, TENT2, TENT4A, TK1, TK2, TKT, TKTL1, TM7SF2, TMEM91, TMLHE, TMPPE, TNRC6B, TPI1, TPK1, TPR, TRPM2, TST, TUT1, TUT4, TUT7, TXN, TXNRD1, TXNRD2, TXNRD3, TYMP, TYMS, UAP1, UAP1L1, UBAC2, UCK1, UCK2, UCKL1, UGDH, UGP2, UGT1A1, UGT1A10, UGT1A6, UGT1A7, UGT1A8, UGT1A9, UGT2A1, UGT2A3, UGT2B11, UGT2B15, UGT2B17, UGT2B28, UGT2B4, UGT2B7, UGT3A1, UGT3A2, UMPS, UPB1, UPP1, UPRT, UQCR10, UQCR11, UQCRB, UQCRC1, UQCRC2, UQCRFS1, UQCRH, UQCRQ, UROD, UROS, VAPA, VARS1, VPS29, WARS1, XDH, XYLB, XYLT2, YARS1
